Gene lists read by software from the paper's tables and supplementary files (Rummagene). Names were converted to human gene symbols, whatever the organism studied; row order is not kept.

Genes (1363): ABCA2, ABCC5, ABCC9, ABCE1, ABHD17C, ABHD8, ABR, ACACA, ACHE, ACLY, ACO2, ACTA2, ACTB, ACTC1, ACTG1, ACTG2, ACTL6B, ACTN1, ACTN4, ACTR1A, ACTR2, ACTR3, ACTR3B, ACVR1B, ACVR2B, ADAM10, ADAM11, ADAMTS10, ADARB1, ADCY1, ADCY2, ADCY3, ADCY5, ADCY6, ADIPOR1, ADRA1B, AEBP2, AGAP2, AGAP3, AGO1, AGO2, AGO3, AGO4, AGPAT1, AGPAT3, AGPS, AHCYL1, AHCYL2, AHDC1, AKT1, AKT2, AKT3, ALKBH5, AMBRA1, AMIGO1, AMPD2, ANAPC2, ANKHD1, ANKRD13B, ANKRD17, ANKRD20A1, ANKRD34A, ANKRD52, ANKRD9, AP1B1, AP1M1, AP2A1, AP2A2, AP2B1, AP2M1, AP2S1, AP3B2, APBA1, APC2, APPBP2, AQR, ARC, ARF1, ARF6, ARFGEF1, ARGLU1, ARHGAP35, ARHGAP39, ARHGEF1, ARHGEF17, ARHGEF2, ARID1A, ARID1B, ARIH1, ARIH2, ARL4C, ARL8A, ARMC5, ARRB2, ASB7, ASCL1, ASIC1, ASIC2, ATG9A, ATP13A1, ATP1A1, ATP1A2, ATP1A3, ATP2A2, ATP2A3, ATP2B1, ATP2B2, ATP2C1, ATP4A, ATP6V0A1, ATP6V0C, ATP6V0D1, ATP8B2, ATP9A, AUTS2, B3GALT6, B3GAT1, B4GALNT4, BAP1, BARHL1, BAZ1B, BCL11B, BCR, BHLHE22, BICD2, BLTP1, BMP8A, BPTF, BRAF, BRD1, BRD3, BRD4, BRPF1, BRSK1, BRSK2, BTAF1, C10orf95, C1QL3, C3, CABLES1, CACNA1A, CACNA1B, CACNA1C, CACNA1D, CACNA1E, CACNA1G, CACNA1I, CACNA2D1, CACNA2D2, CACNG2, CACNG3, CACTIN, CAD, CADM4, CADPS, CALM1, CAMK2A, CAMK2B, CAMK2G, CAMKV, CAMSAP3, CAMTA1, CAND1, CARD11, CARM1, CASR, CBX4, CBX6, CCAR1, CCDC6, CCDC74B, CCDC85B, CCND2, CCNL1, CCR10, CDC23, CDC27, CDC42, CDC42BPB, CDC73, CDK11B, CDK13, CDK19, CDK5R1, CDK6, CDK8, CDKN1C, CEBPB, CELF1, CELF2, CELF3, CELF4, CELF5, CELSR1, CELSR2, CELSR3, CENPB, CFL1, CGB2, CHD1, CHD2, CHD3, CHD4, CHD5, CHD6, CHD8, CHERP, CHRM1, CHRM4, CHRNB2, CHST1, CHST14, CHST2, CIT, CKB, CLASRP, CLCN3, CLDN5, CLIP3, CLPTM1, CLTC, CMTR1, CNNM4, CNOT1, CNOT11, CNOT2, CNOT3, CNOT4, CNOT6L, CNTNAP1, COL1A1, COL3A1, COPA, COPS2, COPS4, COPS5, CORO1A, CPEB3, CPEB4, CPNE5, CPSF1, CPSF3, CPSF4, CPSF6, CPSF7, CREBBP, CRKL, CS, CSDE1, CSK, CSNK1A1, CSNK1D, CSNK1E, CSNK1G2, CSNK2A1, CSNK2A2, CSNK2B, CSTF1, CSTF3, CTBP1, CTCF, CTNNA1, CTNNA2, CTNNB1, CTNND2, CTPS1, CTR9, CUL1, CUL2, CUL3, CUL5, CUX1, CUX2, CXXC1, CYFIP1, CYFIP2, CYLD, CYP21A2, CYP46A1, DACH1, DAGLA, DAPK3, DAZAP1, DCAF10, DCAF4L1, DCAF5, DCAF7, DCAF8, DCLK1, DDAH2, DDB1, DDI2, DDN, DDX19B, DDX23, DDX39A, DDX39B, DDX42, DDX46, DDX6, DEF6, DENND4B, DEPDC5, DGCR8, DGKD, DGKI, DGKZ, DHH, DHX15, DHX16, DHX30, DHX40, DHX8, DHX9, DICER1, DIDO1, DIO3, DIP2C, DIRAS1, DLG4, DLGAP1, DLGAP3, DLGAP4, DLL4, DLX1, DMWD, DNAJB5, DNM1, DNM1L, DNM2, DNMT1, DNMT3A, DOCK2, DOCK3, DOT1L, DPF1, DPF2, DPYSL2, DPYSL5, DRD2, DROSHA, DSCAM, DSCAML1, DUSP7, DUSP8, DVL3, DYNC1H1, DYRK1A, EBF1, EBF3, EDC4, EEF1A1, EEF1A2, EEF2, EFTUD2, EGLN1, EGR1, EGR2, EHD1, EHMT2, EIF3A, EIF3B, EIF3D, EIF4A1, EIF4A2, EIF4A3, EIF4B, EIF4G1, EIF4H, ELAVL1, ELAVL3, ELFN2, ELMO1, ELMO2, ELOVL6, ENC1, EP400, EPHA4, EPHB2, EPHB3, ERBB2, ESPL1, ETF1, EVI5L, EXOC8, EZH1, EZH2, FADS1, FADS2, FAM120A, FAM50B, FAM86B1, FAR1, FBN1, FBXL14, FBXL15, FBXL16, FBXL19, FBXL7, FBXO11, FBXO31, FBXO46, FBXW11, FBXW7, FEM1B, FEZF2, FGF17, FIP1L1, FLNC, FLT4, FMNL1, FOXB1, FOXK1, FRMD4A, FRY, FSCN1, FUT4, FXR1, FYN, FZD7, FZR1, G3BP2, GABBR1, GABBR2, GABPA, GABRA1, GABRA2, GABRA5, GABRB1, GABRB3, GABRD, GABRG2, GAL3ST1, GAL3ST3, GATAD2B, GCK, GDF11, GDF6, GFOD1, GFPT1, GID4, GIT1, GJA3, GJD3, GLS, GLUD1, GNA11, GNA13, GNAI2, GNAL, GNAO1, GNAQ, GNAS, GNAZ, GNB1, GNB2, GOLGA6A, GPHN, GPHRA, GPR25, GPR26, GPR4, GPR6, GPR88, GRAMD4, GRB2, GRIA1, GRIA2, GRIA4, GRIK3, GRIK5, GRIN1, GRIN2A, GRIN2B, GRK6, GRM1, GRM2, GRM3, GRM4, GRM5, GSK3A, GSPT1, GTF2I, GTF3C1, GTF3C4, GTPBP1, GTPBP2, HACE1, HAS3, HCFC2, HCN1, HCN2, HCN4, HDAC1, HDAC2, HDAC3, HDAC4, HDLBP, HECA, HECTD1, HECTD2, HECTD3, HECTD4, HECW1, HECW2, HERC1, HERC2, HERC4, HEXIM1, HIRA, HK1, HLA-E, HMGCR, HNRNPA0, HNRNPA1, HNRNPA2B1, HNRNPA3, HNRNPC, HNRNPF, HNRNPH1, HNRNPK, HNRNPL, HNRNPM, HNRNPR, HNRNPU, HNRNPUL1, HOXA11, HPCAL1, HS3ST2, HSPA12B, HSPA5, HSPA8, HTRA2, IER5L, IGF1R, IGF2BP1, IGSF3, IK, IKZF1, IL4I1, ILF2, ILF3, INA, INHBB, INO80, INPP4A, INPP5D, INSR, INTS3, INTS6, IP6K1, IPO13, IPO7, IPO9, IQSEC1, IQSEC3, IRF2BPL, ITCH, ITGB1, ITPKA, ITPR1, ITPR2, ITPR3, ITSN1, JAG1, JAK1, JAK3, JAKMIP1, JAKMIP2, JARID2, JPH4, JUN, KALRN, KAT2A, KAT5, KAT7, KAT8, KBTBD11, KBTBD6, KBTBD7, KCNA1, KCNA2, KCNA6, KCNB1, KCNC1, KCNC2, KCNC4, KCND2, KCND3, KCNF1, KCNG1, KCNG2, KCNG3, KCNH1, KCNH2, KCNH3, KCNH4, KCNJ3, KCNJ4, KCNJ6, KCNJ8, KCNK12, KCNK9, KCNMA1, KCNN1, KCNN3, KCNQ2, KCNQ4, KCNQ5, KCNT1, KCNT2, KCNV1, KCTD12, KCTD2, KCTD9, KDM1A, KDM2A, KDM2B, KDM3B, KDM4A, KDM4B, KEAP1, KHDRBS1, KHSRP, KIF1A, KIF1B, KIF21B, KIF2A, KIF3B, KIF5A, KIF5C, KIR2DL4, KIR3DL3, KISS1R, KLF13, KLF16, KLF2, KLF9, KLHDC10, KLHDC3, KLHL11, KLHL2, KLHL20, KLHL26, KLHL42, KLHL7, KMT2A, KMT2B, KMT2D, KPNA1, KPNA3, KPNA6, KPNB1, KSR2, LARP1, LATS2, LCK, LCT, LDB1, LEMD2, LHX1, LHX2, LHX6, LIMS1, LINGO1, LMNA, LRFN3, LRFN4, LRP4, LRP5, LRRC41, LRRC4B, LRRC8A, LRRK1, LTB4R, LTBP4, LYN, LZTS3, MAB21L2, MAEA, MAFF, MAGI2, MAP2K1, MAP2K4, MAP2K7, MAP3K10, MAP3K5, MAP4K1, MAP4K4, MAP6, MAPK1, MAPK14, MAPK8IP2, MAPK8IP3, MAPKAPK2, MAPRE2, MARK2, MARK4, MAST3, MAT2A, MAU2, MAZ, MBD2, MBNL1, MDGA1, MED13L, MED23, MEF2C, MEGF8, MEIS1, MEIS2, MEN1, MEPCE, METTL3, MEX3A, MEX3B, MFAP1, MGAT1, MGAT3, MIB1, MINK1, MMP16, MORC2, MSTO1, MTA1, MTA2, MTOR, MYCBP2, MYCN, MYH10, MYH11, MYH2, MYH7, MYH9, MYO5A, MYO9B, MYT1L, NAA15, NAA35, NAB2, NACC1, NAGS, NALCN, NAMPT, NAV1, NBEA, NCBP1, NCDN, NCK2, NCKAP1, NCOR1, NDST1, NEDD4L, NEURL4, NF1, NFIC, NFIX, NFKB1, NFKB2, NIPBL, NKPD1, NLGN2, NLK, NMT1, NOS1, NOS1AP, NOTCH1, NOTCH2, NOTCH3, NPAS3, NPEPPS, NPLOC4, NPR1, NPR2, NPTN, NR2C2, NR2E1, NR2F2, NR2F6, NR4A2, NRARP, NRBP1, NRF1, NRG2, NRXN2, NRXN3, NTNG2, NTRK2, NUDT21, NXF1, OGDH, OLFM1, OLIG1, ONECUT2, OR11H1, OR11H12, OR1D5, OR2T2, OR2T29, OR2T33, OR2T35, OR2T5, OR3A3, OR4F17, OR4F5, OSBP, OSBP2, PA2G4, PABPC1, PABPC4, PACS1, PAFAH1B1, PAK1, PAK2, PANK4, PANX2, PAPOLA, PAQR9, PARD6G, PARP6, PATZ1, PAX3, PAX5, PAX6, PBRM1, PBX1, PC, PCBP1, PCBP2, PCSK2, PDE10A, PDE2A, PDE4A, PDE4D, PDE8B, PDPK1, PDS5A, PDS5B, PDX1, PDXP, PELI3, PGAM1, PGP, PHC1, PHF19, PHF2, PHIP, PHOX2B, PHYHIP, PI4K2A, PI4KA, PI4KB, PIAS4, PIK3CA, PIK3CD, PIP4K2B, PIP5K1C, PITPNM1, PITPNM2, PITX1, PLCB1, PLCB3, PLCG1, PLCL2, PLEKHH3, PLEKHM1, PLK1, PLK2, PLXNA1, PLXNA2, PLXNA4, PLXNB2, PLXNC1, PLXND1, PNPLA6, POGK, POGZ, POLR2A, POLR2B, POLR3B, POTEM, PPAT, PPFIA3, PPM1D, PPM1G, PPM1N, PPP1CA, PPP1CB, PPP1CC, PPP1R10, PPP1R3D, PPP1R9B, PPP2CA, PPP2CB, PPP2R1A, PPP2R2A, PPP2R2C, PPP2R5D, PPP2R5E, PPP3CA, PPP3CB, PPP4C, PPTC7, PRAMEF14, PRAMEF17, PRAMEF19, PRAMEF7, PRDM10, PRDM12, PREX1, PRKACA, PRKAR1A, PRKCA, PRKCB, PRKCD, PRKCE, PRKCG, PRKD2, PRMT1, PRMT5, PRMT8, PROX1, PRP4K, PRPF19, PRPF3, PRPF31, PRPF6, PRPF8, PRR12, PRR7, PSMC1, PSMC2, PSMC3, PSMC4, PSMC5, PSMC6, PSMD1, PSMD14, PSMD2, PSPC1, PTBP2, PTEN, PTGDR2, PTGER4, PTPN11, PTPN6, PTPRF, PTPRS, PTPRT, PTPRU, PUF60, PUM1, PURA, PURB, PWWP2A, PWWP2B, QRICH1, RAB11A, RAB11B, RAB2A, RAB35, RAB40C, RAB43, RAB6B, RABL2A, RAC1, RAC2, RALGAPA1, RAN, RANBP2, RAP1B, RAP2A, RAP2B, RAPGEF2, RARA, RARG, RASGRF1, RASGRF2, RASIP1, RASL10B, RBBP4, RBBP5, RBM14, RBM15, RBM17, RBM22, RBM25, RBM39, RBM4, RBM47, RBM5, RBM8A, RBPJ, RCC2, RDH10, RELA, REPIN1, RERE, RFX3, RHOA, RHOB, RHOBTB2, RHOG, RHOV, RIMS4, RING1, RNF145, RNF20, RNF220, RNF39, RNF41, ROCK1, ROCK2, RORB, RPL15, RPS18, RPS26, RPS3, RPS5, RPS6KA4, RPS6KB1, RPS9, RPSA, RPTOR, RRAGA, RRM1, RTF1, RTL1, RTN4RL2, RUNDC3A, RUNX3, RUVBL1, RUVBL2, RXRA, RXRB, RYR1, RYR2, S1PR1, SAFB, SAMD4B, SAP130, SART1, SATB1, SATB2, SBNO1, SCAF1, SCN1A, SCN2A, SCN3A, SCN8A, SCRT2, SEC61A1, SEC61A2, SEMA6B, SEPHS1, SERBP1, SET, SETD2, SETDB1, SF1, SF3A1, SF3A2, SF3A3, SF3B1, SF3B2, SF3B3, SF3B4, SFPQ, SFSWAP, SHANK1, SHANK3, SIAH1, SIAH2, SIN3A, SIN3B, SIPA1, SIX3, SLC12A5, SLC12A6, SLC12A9, SLC17A7, SLC1A6, SLC23A2, SLC25A11, SLC25A28, SLC25A42, SLC2A1, SLC4A2, SLC4A4, SLC4A8, SLC6A1, SLC6A2, SLC6A3, SLC6A6, SLC7A1, SLC7A5, SLC9A1, SLC9A3, SLC9A5, SLCO3A1, SMAD2, SMAD3, SMAD4, SMAD7, SMARCA2, SMARCA4, SMARCA5, SMARCAD1, SMARCB1, SMARCC2, SMARCD1, SMARCD3, SMC3, SMU1, SMURF1, SNAP25, SND1, SNRK, SNRNP200, SNRNP70, SOX10, SOX11, SOX17, SOX2, SOX4, SOX9, SP9, SPEG, SPIN1, SPOP, SPPL3, SPTAN1, SPTBN1, SPTBN2, SRC, SRCIN1, SRF, SRGAP3, SRM, SRP54, SRRT, SRSF1, SRSF11, SRSF2, SRSF3, SRSF7, SRSF9, SSRP1, SSTR1, ST7, STAG1, STAT1, STAT3, STAT5A, STAT5B, STK32C, STK35, STRBP, STT3A, STT3B, STX1B, STXBP1, SUPT16H, SUPT5H, SUPT6H, SUZ12, SYNCRIP, SYNGAP1, TADA2B, TAF4, TAF5, TAF6L, TAOK1, TAOK2, TAOK3, TARDBP, TBL1XR1, TBX1, TCERG1, TCF4, TECR, TENM2, TERT, TFAP2A, TFAP2C, THAP11, THRA, TIAL1, TIGD5, TLE1, TLE3, TLE4, TLK1, TLK2, TLN1, TLX2, TM9SF3, TM9SF4, TMCC1, TMEM121, TMEM63B, TMEM64, TNIK, TNPO1, TNPO2, TNPO3, TOP1, TOP3B, TOR4A, TPM1, TRA2B, TRAF3, TRAF7, TRAPPC5, TRHDE, TRIM11, TRIM2, TRIM24, TRIM26, TRIM27, TRIM28, TRIM3, TRIM33, TRIM39, TRIM43, TRIM46, TRIM49, TRIM49C, TRIM71, TRIM8, TRIM9, TRIO, TRIP12, TRPC3, TRPV4, TRRAP, TSSK6, TUBA1A, TUBA1B, TUBA1C, TUBA4A, TUBB, TUBB3, TUBB4A, TUBB4B, TUBB6, TUBB8, TUBG1, TUBG2, TWIST1, TXNL4A, U2AF1, U2AF2, U2SURP, UBAP2L, UBB, UBC, UBE2E3, UBE2H, UBE2I, UBE2K, UBE2L3, UBE2N, UBE2O, UBE2Q1, UBE2S, UBE2Z, UBE3A, UBE4B, UBR4, UBR5, UBTF, UHRF2, UNC13A, UNC5A, UNC79, UNK, UPF1, USP15, USP22, USP24, USP32, USP48, USP49, USP5, USP7, VAV1, VCL, VCP, VCPIP1, VGF, VPS26B, VPS35, VPS51, VPS52, WDFY3, WDR24, WDR26, WDR33, WDR5, WDR82, WDTC1, WNT3, WNT6, XAB2, XKR4, XKR6, XPO1, XPO4, XPO6, XPO7, XPR1, YBX1, YWHAE, YWHAG, YWHAZ, YY1, ZAP70, ZBTB10, ZBTB12, ZBTB14, ZBTB16, ZBTB17, ZBTB18, ZBTB20, ZBTB47, ZC3H7B, ZEB2, ZER1, ZFP36L1, ZFR, ZMIZ1, ZMYND11, ZMYND8, ZNF148, ZNF219, ZNF236, ZNF282, ZNF319, ZNF324, ZNF324B, ZNF362, ZNF367, ZNF462, ZNF492, ZNF532, ZNF536, ZNF587, ZNF629, ZNF668, ZNF689, ZNF705A, ZNF710, ZNF768, ZNF771, ZNF775, ZNF777, ZNF787, ZNF821, ZSWIM4, ZSWIM5, ZSWIM8, ZYG11B
Column: 41467_2020_20087_MOESM11_ESM.xlsx-Supplementary_Data_8B-MissenseZ_Samocha
Caption: S-LDSC. We determined that the non-coding annotations retained the bulk of the overall signals (**8**)  Supplementary Dataset 8

Genes (678): A1CF, A2M, A2ML1, A3GALT2, A4GALT, A4GNT, AAAS, AACS, AADAC, AADACL2, AADACL3, AADACL4, AADAT, AAGAB, AAK1, AAMDC, AAMP, AANAT, AAR2, AARD, AARS1, AARS2, AARSD1, AASDH, AASDHPPT, AASS, AATF, ABAT, ABCA1, ABCA10, ABCA12, ABCA13, ABCA2, ABCA3, ABCA4, ABCA5, ABCA6, ABCA7, ABCA8, ABCA9, ABCB1, ABCB10, ABCB11, ABCB4, ABCB5, ABCB6, ABCB8, ABCB9, ABCC1, ABCC10, ABCC11, ABCC12, ABCC2, ABCC3, ABCC4, ABCC5, ABCC6, ABCC8, ABCC9, ABCD2, ABCD3, ABCD4, ABCE1, ABCF1, ABCF2, ABCF3, ABCG1, ABCG2, ABCG4, ABCG5, ABCG8, ABHD1, ABHD10, ABHD11, ABHD12, ABHD12B, ABHD13, ABHD14A, ABHD14B, ABHD15, ABHD16A, ABHD16B, ABHD17A, ABHD17B, ABHD17C, ABHD18, ABHD2, ABHD3, ABHD4, ABHD5, ABHD6, ABHD8, ABI1, ABI2, ABI3, ABI3BP, ABITRAM, ABL1, ABL2, ABLIM1, ABLIM2, ABLIM3, ABO, ABR, ABRA, ABRACL, ABRAXAS1, ABRAXAS2, ABT1, ABTB1, ABTB2, ACAA1, ACAA2, ACACA, ACACB, ACAD10, ACAD11, ACAD8, ACAD9, ACADL, ACADM, ACADS, ACADVL, ACAN, ACAP1, ACAP2, ACAP3, ACAT1, ACAT2, ACBD3, ACBD4, ACBD5, ACBD6, ACBD7, ACCS, ACCSL, ACD, ACE, ACER1, ACER2, ACER3, ACHE, ACIN1, ACKR1, ACKR2, ACKR3, ACKR4, ACLY, ACMSD, ACO1, ACO2, ACOD1, ACOT1, ACOT11, ACOT12, ACOT13, ACOT2, ACOT4, ACOT6, ACOT7, ACOT8, ACOX1, ACOX2, ACOX3, ACP1, ACP2, ACP3, ACP4, ACP5, ACP6, ACP7, ACR, ACRBP, ACRV1, ACSBG1, ACSBG2, ACSF2, ACSF3, ACSL1, ACSL3, ACSL5, ACSL6, ACSM2A, ACSM2B, ACSM3, ACSM4, ACSM5, ACSM6, ACSS1, ACSS2, ACSS3, ACTA1, ACTA2, ACTB, ACTBL2, ACTC1, ACTG1, ACTG2, ACTL6A, ACTL6B, ACTL7A, ACTL7B, ACTL8, ACTL9, ACTN1, ACTN2, ACTN3, ACTN4, ACTR10, ACTR1A, ACTR1B, ACTR2, ACTR3, ACTR3B, ACTR3C, ACTR5, ACTR6, ACTR8, ACTRT2, ACTRT3, ACVR1, ACVR1B, ACVR1C, ACVR2A, ACVR2B, ACVRL1, ACY1, ACY3, ACYP1, ACYP2, ADA, ADA2, ADAD1, ADAD2, ADAM10, ADAM11, ADAM12, ADAM15, ADAM17, ADAM18, ADAM19, ADAM2, ADAM20, ADAM21, ADAM22, ADAM23, ADAM28, ADAM29, ADAM30, ADAM32, ADAM33, ADAM8, ADAM9, ADAMDEC1, ADAMTS1, ADAMTS10, ADAMTS12, ADAMTS13, ADAMTS14, ADAMTS15, ADAMTS16, ADAMTS17, ADAMTS18, ADAMTS19, ADAMTS2, ADAMTS20, ADAMTS3, ADAMTS4, ADAMTS5, ADAMTS6, ADAMTS7, ADAMTS8, ADAMTS9, ADAMTSL1, ADAMTSL2, ADAMTSL3, ADAMTSL4, ADAMTSL5, ADAP1, ADAP2, ADAR, ADARB1, ADARB2, ADAT1, ADAT2, ADAT3, ADCK1, ADCK5, ADCY1, ADCY10, ADCY2, ADCY3, ADCY4, ADCY5, ADCY6, ADCY7, ADCY8, ADCY9, ADCYAP1, ADCYAP1R1, ADD1, ADD2, ADD3, ADGB, ADGRA1, ADGRA2, ADGRA3, ADGRB1, ADGRB2, ADGRB3, ADGRD1, ADGRD2, ADGRE1, ADGRE2, ADGRE3, ADGRE5, ADGRF1, ADGRF3, ADGRF4, ADGRF5, ADGRG1, ADGRG3, ADGRG5, ADGRG6, ADGRG7, ADGRL1, ADGRL2, ADGRL3, ADGRL4, ADGRV1, ADH1A, ADH1B, ADH1C, ADH4, ADH5, ADH6, ADH7, ADHFE1, ADI1, ADIG, ADIPOQ, ADIPOR1, ADIPOR2, ADIRF, ADK, ADM, ADM2, ADM5, ADNP, ADNP2, ADO, ADORA1, ADORA2A, ADORA2B, ADORA3, ADPGK, ADPRH, ADPRHL1, ADPRM, ADPRS, ADRA1A, ADRA1B, ADRA1D, ADRA2A, ADRA2B, ADRA2C, ADRB1, ADRB2, ADRB3, ADRM1, ADSL, ADSS1, ADSS2, ADTRP, AEBP1, AEBP2, AEN, AFAP1, AFAP1L1, AFAP1L2, AFDN, AFF1, AFF3, AFF4, AFG1L, AFG3L2, AFM, AFMID, AFP, AFTPH, AGA, AGAP1, AGAP2, AGAP3, AGAP4, AGAP5, AGAP6, AGAP9, AGBL1, AGBL2, AGBL3, AGBL4, AGBL5, AGER, AGFG1, AGFG2, AGGF1, AGK, AGL, AGMAT, AGMO, AGO1, AGO2, AGO3, AGO4, AGPAT1, AGPAT2, AGPAT3, AGPAT4, AGPAT5, AGPS, AGR2, AGR3, AGRN, AGRP, AGT, AGTPBP1, AGTR1, AGTRAP, AGXT, AGXT2, AHCTF1, AHCY, AHCYL1, AHCYL2, AHDC1, AHI1, AHNAK, AHNAK2, AHR, AHRR, AHSA1, AHSG, AHSP, AICDA, AIDA, AIF1, AIF1L, AIFM2, AIFM3, AIG1, AIM2, AIMP1, AIMP2, AIP, AIPL1, AIRE, AJAP1, AJM1, AJUBA, AK1, AK2, AK3, AK4, AK5, AK6, AK7, AK8, AK9, AKAIN1, AKAP1, AKAP10, AKAP11, AKAP12, AKAP13, AKAP3, AKAP6, AKAP7, AKAP8, AKAP8L, AKAP9, AKIP1, AKIRIN1, AKIRIN2, AKNA, AKNAD1, AKR1A1, AKR1B1, AKR1B10, AKR1B15, AKR1C1, AKR1C2, AKR1C3, AKR1C4, AKR1D1, AKR1E2, AKR7A2, AKR7A3, AKR7L, AKT1, AKT1S1, AKT2, AKT3, AKTIP, ALAD, ALAS1, ALB, ALCAM, ALDH16A1, ALDH18A1, ALDH1A1, ALDH1A2, ALDH1A3, ALDH1B1, ALDH1L1, ALDH1L2, ALDH2, ALDH3A1, ALDH3A2, ALDH3B1, ALDH3B2, ALDH4A1, ALDH5A1, ALDH6A1, ALDH7A1, ALDH8A1, ALDH9A1, ALDOA, ALDOB, ALDOC, ALG1, ALG10, ALG10B, ALG11, ALG12, ALG14, ALG1L2, ALG2, ALG3, ALG5, ALG6, ALG8, ALG9, ALK, ALKAL1, ALKAL2, ALKBH1, ALKBH2, ALKBH3, ALKBH4, ALKBH5, ALKBH6, ALKBH7, ALKBH8, ALLC, ALMS1, ALOX12, ALOX12B, ALOX15, ALOX15B, ALOX5, ALOX5AP, ALOXE3, ALPG, ALPI, ALPK1, ALPK2, ALPK3, ALPL, ALPP, ALS2, ALS2CL, ALX1, ALX3, ALX4, ALYREF, AMACR, AMBN, AMBP, AMBRA1, AMD1, AMDHD1, AMDHD2, AMER2, AMER3, AMFR, AMH, AMHR2, AMIGO1, AMIGO2, AMIGO3, AMMECR1L, AMN1, AMOTL1, AMOTL2, AMPD1, AMPD2, AMPD3, AMPH, AMT, AMTN, AMY1A, AMY1B, AMY1C, AMY2A, AMY2B, AMZ1, AMZ2, ANAPC1, ANAPC10, ANAPC11, ANAPC13, ANAPC15, ANAPC16, ANAPC2, ANAPC4, ANAPC5, ANAPC7, ANG, ANGEL1, ANGEL2, ANGPT1, ANGPT2, ANGPT4, ANGPTL1, ANGPTL2, ANGPTL3, ANGPTL4, ANGPTL5, ANGPTL6, ANGPTL7, ANGPTL8, ANHX, ANK1, ANK2, ANK3, ANKAR, ANKDD1A, ANKDD1B, ANKEF1, ANKFN1, ANKFY1, ANKH, ANKHD1, ANKIB1, ANKK1, ANKLE1, ANKLE2, ANKMY1, ANKMY2, ANKRA2, ANKRD1, ANKRD10, ANKRD11, ANKRD12, ANKRD13A, ANKRD13B, ANKRD13C, ANKRD13D, ANKRD16, ANKRD17, ANKRD18A, ANKRD18B, ANKRD2, ANKRD20A1, ANKRD22, ANKRD23, ANKRD24, ANKRD26, ANKRD27, ANKRD28, ANKRD29, ANKRD30A, ANKRD30B, ANKRD30BL, ANKRD31, LMTK1, MAPDA
Column: 41467_2020_20087_MOESM11_ESM.xlsx-Supplementary_Data_8B-Autosomal_dominant
Caption: S-LDSC. We determined that the non-coding annotations retained the bulk of the overall signals (**8**)  Supplementary Dataset 8

Genes (1479): A3GALT2, A4GALT, A4GNT, AAAS, AACS, AADAC, AADACL2, AADACL3, AADACL4, AADAT, AAGAB, AAK1, AAMDC, AAMP, AANAT, AAR2, AARD, AARS2, AARSD1, AASDH, AASDHPPT, AASS, AATF, ABAT, ABCA1, ABCA10, ABCA12, ABCA13, ABCA3, ABCA4, ABCA5, ABCA6, ABCA7, ABCA8, ABCA9, ABCB1, ABCB10, ABCB11, ABCB4, ABCB5, ABCB6, ABCB8, ABCB9, ABCC1, ABCC10, ABCC11, ABCC12, ABCC2, ABCC3, ABCC4, ABCC5, ABCC6, ABCC8, ABCC9, ABCD2, ABCD3, ABCD4, ABCE1, ABCF1, ABCF2, ABCF3, ABCG1, ABCG2, ABCG4, ABCG5, ABCG8, ABHD1, ABHD10, ABHD12, ABHD12B, ABHD13, ABHD14A, ABHD14B, ABHD15, ABHD16A, ABHD16B, ABHD17A, ABHD17B, ABHD18, ABHD2, ABHD3, ABHD4, ABHD6, ABHD8, ABI1, ABI2, ABI3, ABI3BP, ABITRAM, ABL1, ABL2, ABLIM1, ABLIM2, ABLIM3, ABO, ABR, ABRA, ABRACL, ABRAXAS1, ABRAXAS2, ABTB1, ABTB2, ACAA1, ACAA2, ACACA, ACACB, ACAD10, ACAD11, ACAD8, ACAD9, ACADL, ACADM, ACADS, ACADSB, ACADVL, ACAN, ACAP1, ACAP2, ACAP3, ACAT1, ACAT2, ACBD3, ACBD5, ACBD6, ACBD7, ACCS, ACCSL, ACD, ACE, ACER1, ACER2, ACER3, ACHE, ACIN1, ACKR1, ACKR2, ACKR3, ACKR4, ACLY, ACMSD, ACO1, ACO2, ACOD1, ACOT1, ACOT11, ACOT12, ACOT13, ACOT2, ACOT4, ACOT6, ACOX1, ACOX2, ACOX3, ACOXL, ACP1, ACP2, ACP3, ACP4, ACP5, ACP6, ACP7, ACR, ACRBP, ACRV1, ACSBG1, ACSBG2, ACSF2, ACSF3, ACSL1, ACSL3, ACSL5, ACSL6, ACSM1, ACSM2B, ACSM4, ACSM5, ACSM6, ACSS1, ACSS2, ACSS3, ACTA1, ACTA2, ACTB, ACTBL2, ACTC1, ACTG1, ACTG2, ACTL6A, ACTL7A, ACTL7B, ACTL8, ACTL9, ACTN1, ACTN2, ACTN3, ACTN4, ACTR10, ACTR1A, ACTR1B, ACTR2, ACTR3, ACTR3B, ACTR3C, ACTR5, ACTR6, ACTR8, ACTRT2, ACTRT3, ACVR1, ACVR1B, ACVR1C, ACVR2A, ACVR2B, ACVRL1, ACY1, ACY3, ACYP1, ACYP2, ADA, ADA2, ADAD1, ADAD2, ADAM10, ADAM11, ADAM12, ADAM15, ADAM17, ADAM18, ADAM19, ADAM2, ADAM20, ADAM21, ADAM22, ADAM23, ADAM28, ADAM29, ADAM30, ADAM32, ADAM33, ADAM7, ADAM8, ADAM9, ADAMDEC1, ADAMTS1, ADAMTS10, ADAMTS12, ADAMTS13, ADAMTS14, ADAMTS15, ADAMTS16, ADAMTS17, ADAMTS18, ADAMTS2, ADAMTS20, ADAMTS3, ADAMTS5, ADAMTS6, ADAMTS7, ADAMTS9, ADAMTSL1, ADAMTSL3, ADAMTSL4, ADAMTSL5, ADAP1, ADAP2, ADAR, ADARB1, ADARB2, ADAT1, ADAT2, ADAT3, ADCK1, ADCK2, ADCK5, ADCY1, ADCY10, ADCY2, ADCY3, ADCY4, ADCY5, ADCY6, ADCY7, ADCY8, ADCY9, ADCYAP1, ADCYAP1R1, ADD1, ADD2, ADD3, ADGB, ADGRA1, ADGRA2, ADGRA3, ADGRB1, ADGRB2, ADGRB3, ADGRD1, ADGRD2, ADGRE1, ADGRE2, ADGRE3, ADGRE5, ADGRF1, ADGRF3, ADGRF4, ADGRF5, ADGRG1, ADGRG3, ADGRG5, ADGRG6, ADGRG7, ADGRL1, ADGRL2, ADGRL3, ADGRL4, ADGRV1, ADH1A, ADH1B, ADH1C, ADH4, ADH5, ADH6, ADHFE1, ADI1, ADIG, ADIPOQ, ADIPOR1, ADIPOR2, ADIRF, ADK, ADM, ADM2, ADM5, ADNP, ADNP2, ADO, ADORA1, ADORA2A, ADORA2B, ADORA3, ADPGK, ADPRH, ADPRHL1, ADPRM, ADPRS, ADRA1A, ADRA1B, ADRA1D, ADRA2A, ADRA2B, ADRA2C, ADRB1, ADRB2, ADRB3, ADRM1, ADSL, ADSS1, ADSS2, ADTRP, AEBP1, AEBP2, AEN, AFAP1, AFAP1L1, AFAP1L2, AFDN, AFF1, AFF3, AFF4, AFG1L, AFG3L2, AFM, AFMID, AFP, AFTPH, AGA, AGAP1, AGAP2, AGAP3, AGAP4, AGBL2, AGBL3, AGBL4, AGBL5, AGER, AGFG1, AGFG2, AGGF1, AGK, AGL, AGMAT, AGMO, AGO1, AGO2, AGO3, AGO4, AGPAT1, AGPAT2, AGPAT3, AGPAT4, AGPAT5, AGPS, AGR2, AGR3, AGRN, AGRP, AGT, AGTPBP1, AGTR1, AGTRAP, AGXT, AGXT2, AHCTF1, AHCY, AHCYL1, AHCYL2, AHDC1, AHI1, AHNAK, AHNAK2, AHR, AHRR, AHSA1, AHSG, AHSP, AICDA, AIDA, AIF1, AIF1L, AIFM2, AIFM3, AIG1, AIMP1, AIMP2, AIP, AIPL1, AIRE, AJAP1, AJM1, AJUBA, AK1, AK2, AK3, AK4, AK5, AK6, AK7, AK8, AK9, AKAIN1, AKAP1, AKAP10, AKAP11, AKAP12, AKAP13, AKAP3, AKAP5, AKAP6, AKAP7, AKAP8, AKAP8L, AKAP9, AKIP1, AKIRIN1, AKIRIN2, AKNA, AKNAD1, AKR1A1, AKR1B1, AKR1B10, AKR1B15, AKR1C2, AKR1C3, AKR1C4, AKR1D1, AKR1E2, AKR7A2, AKR7A3, AKR7L, AKT1, AKT1S1, AKT2, AKT3, AKTIP, ALAD, ALAS1, ALB, ALCAM, ALDH16A1, ALDH18A1, ALDH1A1, ALDH1A2, ALDH1A3, ALDH1B1, ALDH1L1, ALDH1L2, ALDH2, ALDH3A1, ALDH3A2, ALDH3B1, ALDH3B2, ALDH4A1, ALDH5A1, ALDH6A1, ALDH7A1, ALDH8A1, ALDH9A1, ALDOA, ALDOB, ALDOC, ALG1, ALG10, ALG10B, ALG11, ALG12, ALG14, ALG1L2, ALG2, ALG3, ALG5, ALG6, ALG8, ALG9, ALK, ALKAL1, ALKAL2, ALKBH1, ALKBH2, ALKBH3, ALKBH4, ALKBH5, ALKBH6, ALKBH7, ALKBH8, ALLC, ALMS1, ALOX12, ALOX12B, ALOX15, ALOX15B, ALOX5, ALOX5AP, ALOXE3, ALPG, ALPI, ALPK1, ALPK2, ALPK3, ALPL, ALPP, ALS2, ALS2CL, ALX1, ALX3, ALX4, ALYREF, AMACR, AMBN, AMBP, AMBRA1, AMD1, AMDHD1, AMER2, AMER3, AMFR, AMH, AMHR2, AMIGO1, AMIGO2, AMIGO3, AMMECR1L, AMN, AMN1, AMOTL1, AMOTL2, AMPD1, AMPD2, AMPD3, AMT, AMTN, AMY1A, AMY1B, AMY1C, AMY2A, AMY2B, AMZ1, AMZ2, ANAPC1, ANAPC10, ANAPC11, ANAPC13, ANAPC15, ANAPC16, ANAPC2, ANAPC4, ANAPC5, ANAPC7, ANG, ANGEL1, ANGEL2, ANGPT1, ANGPT2, ANGPT4, ANGPTL1, ANGPTL2, ANGPTL3, ANGPTL4, ANGPTL5, ANGPTL6, ANGPTL7, ANGPTL8, ANHX, ANK1, ANK2, ANK3, ANKAR, ANKDD1A, ANKDD1B, ANKEF1, ANKFN1, ANKFY1, ANKH, ANKHD1, ANKIB1, ANKK1, ANKLE1, ANKLE2, ANKMY1, ANKMY2, ANKRA2, ANKRD1, ANKRD10, ANKRD11, ANKRD12, ANKRD13A, ANKRD13B, ANKRD13C, ANKRD16, ANKRD17, ANKRD18A, ANKRD18B, ANKRD2, ANKRD20A1, ANKRD22, ANKRD23, ANKRD24, ANKRD26, ANKRD27, ANKRD28, ANKRD29, ANKRD30A, ANKRD30B, ANKRD30BL, ANKRD31, ANKRD33, ANKRD33B, ANKRD34A, ANKRD34B, ANKRD34C, ANKRD35, ANKRD36B, ANKRD36C, ANKRD37, ANKRD39, ANKRD40, ANKRD40CL, ANKRD42, ANKRD44, ANKRD45, ANKRD46, ANKRD49, ANKRD50, ANKRD52, ANKRD53, ANKRD54, ANKRD55, ANKRD6, ANKRD60, ANKRD61, ANKRD62, ANKRD63, ANKRD65, ANKRD66, ANKRD7, ANKRD9, ANKS1A, ANKS1B, ANKS3, ANKS4B, ANKS6, ANKUB1, ANKZF1, ANLN, ANO1, ANO10, ANO2, ANO3, ANO4, ANO5, ANO6, ANO7, ANO8, ANO9, ANP32A, ANP32B, ANP32D, ANP32E, ANPEP, ANTKMT, ANTXR1, ANTXR2, ANTXRL, ANXA1, ANXA10, ANXA11, ANXA13, ANXA2, ANXA2R, ANXA3, ANXA4, ANXA8, ANXA8L1, ANXA9, AOAH, AOC1, AOC2, AOC3, AOPEP, AOX1, AP1AR, AP1B1, AP1G1, AP1G2, AP1M1, AP1M2, AP1S1, AP1S3, AP2A1, AP2A2, AP2B1, AP2M1, AP2S1, AP3D1, AP3M1, AP3M2, AP3S1, AP4B1, AP4E1, AP4M1, AP4S1, AP5B1, AP5M1, AP5S1, AP5Z1, APAF1, APBA1, APBA2, APBA3, APBB1, APBB1IP, APBB2, APBB3, APC, APC2, APCDD1, APCDD1L, APCS, APEH, APELA, APEX1, APH1A, APH1B, API5, APIP, APLF, APLNR, APLP1, APLP2, APMAP, APOA1, APOA2, APOA4, APOA5, APOB, APOBEC2, APOBEC3A, APOBEC3B, APOBEC3C, APOBEC3D, APOBEC3F, APOBEC3G, APOBEC3H, APOBEC4, APOBR, APOC1, APOC2, APOC3, APOC4, APOD, APOE, APOF, APOH, APOL1, APOL2, APOL3, APOL4, APOL5, APOL6, APOLD1, APOM, APP, APPBP2, APPL2, APRT, APTX, AQP1, AQP10, AQP11, AQP12A, AQP12B, AQP3, AQP4, AQP5, AQP6, AQP7, AQP8, AQP9, AQR, ARAP1, ARAP2, ARAP3, ARC, AREG, AREL1, ARF1, ARF3, ARF4, ARF5, ARF6, ARFGAP1, ARFGAP2, ARFGAP3, ARFGEF1, ARFGEF2, ARFGEF3, ARFIP1, ARFIP2, ARFRP1, ARG1, ARG2, ARGFX, ARGLU1, ARHGAP1, ARHGAP10, ARHGAP11A, ARHGAP11B, ARHGAP12, ARHGAP15, ARHGAP17, ARHGAP18, ARHGAP19, ARHGAP20, ARHGAP21, ARHGAP22, ARHGAP23, ARHGAP24, ARHGAP25, ARHGAP26, ARHGAP27, ARHGAP30, ARHGAP31, ARHGAP32, ARHGAP33, ARHGAP39, ARHGAP40, ARHGAP42, ARHGAP44, ARHGAP45, ARHGAP5, ARHGAP8, ARHGAP9, ARHGDIA, ARHGDIB, ARHGDIG, ARHGEF1, ARHGEF10, ARHGEF10L, ARHGEF11, ARHGEF12, ARHGEF15, ARHGEF16, ARHGEF17, ARHGEF18, ARHGEF19, ARHGEF2, ARHGEF25, ARHGEF26, ARHGEF28, ARHGEF3, ARHGEF33, ARHGEF35, ARHGEF37, ARHGEF38, ARHGEF39, ARHGEF4, ARHGEF40, ARHGEF5, ARHGEF7, ARID1A, ARID1B, ARID2, ARID3A, ARID3B, ARID3C, ARID4A, ARID4B, ARID5A, ARID5B, ARIH1, ARIH2, ARL1, ARL10, ARL11, ARL13B, ARL14, ARL14EP, ARL14EPL, ARL15, ARL16, ARL2, ARL2BP, ARL3, ARL4A, ARL4C, ARL4D, ARL5A, ARL5B, ARL5C, ARL6, ARL6IP1, ARL6IP4, ARL6IP5, ARL6IP6, ARL8A, ARL8B, ARL9, ARMC1, ARMC10, ARMC12, ARMC2, ARMC3, ARMC6, ARMC7, ARMC8, ARMC9, ARMH1, ARMH2, ARMH3, ARMH4, ARMS2, ARNT, ARNT2, ARPC1A, ARPC1B, ARPC2, ARPC3, ARPC4, ARPC5, ARPC5L, ARPIN, ARPP19, ARPP21, ARRB1, ARRB2, ARRDC1, ARRDC2, ARRDC3, ARRDC4, ARRDC5, ARSA, ARSB, ARSG, ARSI, ARSJ, ARSK, ART1, ART3, ARTN, ARV1, ARVCF, AS3MT, ASAH1, ASAH2, ASAP1, ASAP2, ASAP3, ASB1, ASB10, ASB13, ASB14, ASB15, ASB16, ASB17, ASB2, ASB4, ASB5, ASB6, ASB7, ASB8, ASCC1, ASCC2, ASCC3, ASCL1, ASCL2, ASCL3, ASCL4, ASCL5, ASF1A, ASF1B, ASGR1, ASGR2, ASH1L, ASH2L, ASIC1, ASIC2, ASIC3, ASIC4, ASIP, ASL, ASNS, ASNSD1, ASPA, ASPDH, ASPG, ASPH, ASPHD1, ASPM, ASPN, ASPRV1, ASPSCR1, ASRGL1, ASS1, ASTE1, ASTL, ASTN1, ASTN2, ASXL1, ASXL2, ASXL3, ASZ1, ATAD1, ATAD2, ATAD2B, ATAD3A, ATAD3B, ATAD3C, ATAD5, ATAT1, ATCAY, ATE1, ATF1, ATF2, ATF3, ATF4, ATF5, ATF6, ATF6B, ATF7, ATF7IP, ATF7IP2, ATG10, ATG101, ATG12, ATG13, ATG14, ATG16L1, ATG16L2, ATG2A, ATG2B, ATG3, ATG4B, ATG4C, ATG4D, ATG5, ATG7, ATG9A, ATG9B, ATIC, ATL1, ATL3, ATM, ATMIN, ATN1, ATOH1, ATOH8, ATOX1, ATP10A, ATP10B, ATP10D, ATP11A, ATP11B, ATP12A, ATP13A1, ATP13A2, ATP13A3, ATP13A4, ATP13A5, ATP1A1, ATP1A2, ATP1A3, ATP1A4, ATP1B1, ATP1B2, ATP1B3, ATP23, ATP2A1, ATP2A2, ATP2A3, ATP2B1, ATP2B2, ATP2B4, ATP2C1, ATP2C2, ATP4A, ATP4B, ATP5F1A, ATP5F1B, ATP5F1C, ATP5F1D, ATP5F1E, ATP5IF1, ATP5MC1, ATP5MC2, ATP5MC3, ATP5ME, ATP5MF, ATP5MG, ATP5MGL, ATP5MJ, ATP5MK, ATP5PB, ATP5PD, ATP5PF, ATP5PO, ATP6V0A1, ATP6V0A2, ATP6V0A4, ATP6V0B, ATP6V0C, ATP6V0D1, ATP6V0D2, ATP6V0E1, ATP6V0E2, ATP6V1A, ATP6V1B1, ATP6V1B2, ATP6V1C2, ATP6V1D, ATP6V1E1, ATP6V1E2, ATP6V1F, ATP6V1G1, ATP6V1G2, ATP6V1G3, ATP6V1H, ATP7B, ATP8A1, ATP8A2, ATP8B1, ATP8B2, ATP8B3, ATP8B4, ATP9A, ATP9B, ATPAF1, ATPAF2, ATR, ATRAID, ATRIP, ATRN, ATRNL1, ATXN1, ATXN1L, ATXN2, ATXN2L, ATXN3, ATXN7, ATXN7L1, ATXN7L2, ATXN7L3, ATXN7L3B, AUH, AUNIP, AUP1, AURKA, AURKAIP1, AURKB, AURKC, AUTS2, AVEN, AVIL, AVL9, AVP, AVPI1, AVPR1A, AVPR1B, AXDND1, AXIN1, AXIN2, AXL, AZGP1, AZI2, AZIN1, AZIN2, AZU1, B2M, B3GALNT1, B3GALNT2, B3GALT1, B3GALT2, B3GALT4, B3GALT5, B3GALT6, B3GAT1, B3GAT2, B3GAT3, B3GLCT, B3GNT2, B3GNT3, B3GNT4, B3GNT5, B3GNT6, B3GNT7, B3GNT8, B3GNT9, B4GALNT1, B4GALNT2, B4GALNT3, B4GALNT4, B4GALT1, B4GALT2, B4GALT3, B4GALT4, B4GALT5, B4GALT6, B4GALT7, B4GAT1, B9D1, B9D2, BAALC, BAAT, BABAM1, BABAM2, BACE1, BACE2, BACH1, BACH2, BAD, BAG1, BAG2, BAG3, BAG4, BAG5, BAG6, BAHD1, BAIAP2, BAIAP2L1, BAIAP2L2, BAIAP3, BAK1, BAMBI, BANF1, BANF2, BANK1, BANP, BAP1, BARD1, BARHL1, BARHL2, BARX1, BARX2, BASP1, BATF, BATF2, BATF3, BAX, BAZ1A, BAZ1B, BAZ2A, BAZ2B, BBC3, BBIP1, BBOF1, BBOX1, BBS1, BBS10, BBS12, BBS2, BBS4, BBS5, BBS7, BBS9, BBX, BCAM, BCAN, BCAP29, BCAR3, BCAS1, BCAS2, BCAS4, BCAT1, BCAT2, BCCIP, BCDIN3D, BCHE, BCKDHA, BCKDHB, BCKDK, BCL10, BCL11A, BCL11B, BCL2, BCL2A1, BCL2L1, BCL2L10, BCL2L11, BCL2L12, BCL2L13, BCL2L15, BCL2L2, BCL3, BCL6, BCL6B, BCL7A, BCL7B, BCL7C, BCL9, BCL9L, BCLAF1, BCO1, BCO2, BCR, BCS1L, BDH1, BDH2, BDKRB1, BDKRB2, BDNF, BDP1, BEAN1, BECN1, BECN2, BEGAIN, BEND3, BEND4, BEND5, BEND6, BEND7, BEST1, BEST2, BEST3, BET1, BET1L, BFAR, BFSP1, BFSP2, BGLAP, BHLHA15, BHLHA9, BHLHE22, BHLHE23, BHLHE40, BHLHE41, BHMT, BHMT2, BICC1, BICD2, BICDL1, BICDL2, BICRA, BICRAL, BID, BIK, BIN1, BIN2, BIN3, BIRC2, BIRC3, BIRC5, BIRC6, BIRC7, BIVM, BLCAP, BLID, BLK, BLM, BLMH, BLNK, BLOC1S1, BLOC1S2, BLOC1S3, BLOC1S5, BLOC1S6, BLVRA, BLVRB, BLZF1, BMAL1, BMAL2, BMERB1, BMF, BMI1, BMP1, BMP10, BMP2, BMP2K, BMP3, BMP5, BMP6, BMP7, BMP8A, BMP8B, BMPER, BMPR1A, BMPR1B, BMPR2, BMS1, BNC1, BNC2, BNIP1, BNIP2, BNIP3, BNIP3L, BNIP5, BNIPL, BOC, BOD1, BOD1L1, BOD1L2, BOK, BOLA1, BOLA2, BOLA2B, BOLA3, BOLL, BOP1, BORA, BORCS5, BORCS6, BORCS7, BORCS8, BPGM, BPHL, BPI, BPIFA1, BPIFA2, BPIFA3, BPIFB1, BPIFB2, BPIFB3, BPIFB4, BPIFB6, BPIFC, BPNT1, BPNT2, BPTF, BRAF, BRAP, BRAT1, BRCA1, BRD2, BRD3, DCPH1, LMTK1, MAPDA, MEIOSIN, ODAD2, QTGAL, SAMTOR, SPMIP1
Column: 41467_2020_20087_MOESM11_ESM.xlsx-Supplementary_Data_8B-TF
Caption: S-LDSC. We determined that the non-coding annotations retained the bulk of the overall signals (**8**)  Supplementary Dataset 8

Paper: PMC7721881 (part 4 of 81)
